Paper: PMC12763943
Gene lists read by software from the paper's tables and supplementary files (Rummagene). Names were converted to human gene symbols, whatever the organism studied; row order is not kept.

Column: 12915_2025_2320_MOESM1_ESM.xlsx-Sheet1-gene_symbol
Genes (166): PTBP2, SCMH1, POLE2, PTPN12, SLC35D2, HDAC5, HUWE1, SLMAP, NEBL, EIF4E3, PIP4P2, ST7L, SDCCAG8, ASAP2, UBA2, CD226, USP33, CPSF6, PLCE1, PTBP3, DYM, ATRX, ERC1, CSE1L, UBLCP1, HADHB, PTPN4, PHC3, RSU1, CRIM1, OGA, ANKRD42, USP15, KCNK2, CCDC47, STARD13, BRAF, N4BP2L2, RLF, GNB1, CAPZA2, SMC4, MANBA, USP12, BRAP, IRAG2, MALRD1, PIK3CB, UBQLN1, RICTOR, CCT4, ERBB4, SLC4A7, NUP98, EFCAB13, TTC13, EXOSC10, HSPD1, AKAP13, UPF2, CTDSPL2, SCFD2, NEK7, CHMP4A, DENND4C, SUCO, ELOVL7, IRAK3, CREBRF, ST6GAL2, GIGYF2, FOXN2, ARFGEF2, IPCEF1, ITGB3BP, UTRN, RNF170, GSAP, MBOAT2, NIPSNAP2, SFMBT2, KIF2C, RSF1, UBE2C, MEIS1, PACRGL, ASPH, HAUS2, DEK, ZCCHC7, RAPGEF6, TNIK, TAPT1, NFATC3, CARF, FER, VMP1, BBS9, SOS2, PKN2, MX1, HPS5, ZZEF1, ZFAT, CGAS, SHKBP1, FNBP1, CD36, SLC17A5, HEATR5B, VAPB, MFN1, MED13, WSB1, SNX11, CCDC102B, RNF4, SLF2, LIN54, PEAK1, REV3L, DAPK2, RABEP1, COPG1, SCYL2, MRE11, ATM, NMRAL1, CRPPA, SLCO5A1, MTSS1, ADD3, ARHGEF7, EPRS1, ACADM, INPP4B, SNX1, TBC1D14, CRACD, ERI3, SCAF11, RERE, DENND4A, LTBP2, TUT7, NUP54, GRK3, CHD2, TRA2B, TFCP2, XPO1, DOCK1, TRNT1, TADA2A, UBAP2, ABI3BP, RABGAP1L, PRKAR2B, SP140, RAD23B, PDK1, RSRC1, HECTD1, SCFD1, CSMD1, ACBD6

Column: 12915_2025_2320_MOESM6_ESM.xlsx-AsPC-1_DEGs-Tag
Genes (201): OVOL1, SPI1, TINAGL1, FCGR3A, MAP3K6, CCL4, INPP4B, NMU, PLP1, CEP55, CRYBA2, LILRB4, HOXB9, KRT81, NPL, S100A2, WIF1, CST6, SPDEF, C4BPB, PLXNA2, CPLX2, DLGAP5, CD86, ECT2, SACK1B, HLA-DPA1, EFNB2, TFEC, SAMSN1, CCR5, TUBB4B, ELN, PCSK2, PI15, HLA-DPB1, IL20RB, SLC39A4, ERN2, MBOAT2, LCP2, CCL3L1, STAC3, STYK1, G6PC2, TIPE2, HSD11B2, C1QC, GPR157, HCST, CRACR2B, UBE2T, GJB3, ITGAX, KRT6A, IGSF6, RENBP, LST1, CD300A, MST1R, UBXN10, CAMK2N1, CD300LF, CPVL, RHOA, MIA, MUC16, PILRA, EPHX4, TOB1, TFCP2L1, GPR87, LILRB2, SHISAL2B, DOK2, CARMIL1, NCF4, FERMT3, TNFSF13B, SIGLEC9, AADAC, NEK2, SIGLEC7, MUC5B, EPHB3, PRKAR2B, MATK, DCBLD2, TRPV2, GALNT5, PRAM1, LPCAT4, PARVG, LRRC1, ITGB4, CAPN2, CCN6, IQGAP3, MYO1F, CLIC1, PTGES, TPX2, GALE, CCL3, FOXM1, ZBED2, HLA-DQB2, GJD2, SNX10, CCR1, CLEC2B, PSORS1C1, LAMA3, CTSS, UCP2, TNNC2, CYBB, TBX15, SPN, KLK6, TNFAIP3, CDC20, MYEOV, SLC5A1, LRRN2, ITPR3, LAIR1, TNFRSF4, ABO, ITGB2, C9orf152, CD83, DVL1, CSF1R, ABI3, RASD2, SLC67A1, TLR1, HCK, LSP1, PLEKHO2, CLEC4A, GYPC, LY6D, C1QTNF12, C19orf38, MS4A7, KIF2C, CXCL12, LIPA, EDIL3, CORO2A, PLEK, HAND2, LPXN, LGALS9, CCL4L2, JAML, SLC44A5, PIP4K2C, MUC4, SMAGP, HMOX1, CLEC10A, FCER1G, GOLM1, MNDA, VWA7, CDA, PIAS3, RNF183, LY86, WT1, CD33, STX1A, PDE1B, CD4, SACK1D, C1QB, PNMT, UBE2C, TNS4, IL27RA, TNFRSF1B, HOXB5, IL17RE, PLCB2, UGT1A10, FLNB, QPCT, RASGRP3, SLC22A3, PLEKHA6, GC, C3AR1, SLC35F2, WNT10A, HMGA1, PLEKHO1, SLC15A3, GNGT2

Column: 12915_2025_2320_MOESM6_ESM.xlsx-PANC-1_DEGs-Tag
Genes (150): COL4A5, SDC3, IFIT3, MYORG, PDE5A, IFI44L, WIF1, HSH2D, STMN2, IFITM1, TEF, APOBEC1, BLOC1S2, SORT1, TFF3, SIM2, PPP1R14D, IFI6, UBE2C, CTNNAL1, CPED1, LPAR2, CST2, HLA-F, LPAR5, OASL, SLC37A2, IRF3, S100B, CDON, RSAD2, CTF1, CLEC12A, TMEM245, STYK1, DST, LCN2, PGGHG, P3H2, GPR132, POLM, NPTXR, IRF7, ITGB1, ATG9B, THSD4, UNC13B, DDX39A, YPEL2, TFF2, G0S2, MAOA, TTLL7, MAMDC2, FBXO32, DAPK1, COXFA4L3, FAM149A, WNK2, GABRP, GAP43, EPSTI1, VAT1L, PRAM1, GABARAPL1, TFF1, WWTR1, KLF15, HOXC8, RBP1, C1QL1, HELZ2, COL9A2, TGFB2, WLS, FXYD5, PNMA8A, LTBP1, CTSD, SPSB2, C4B, IFI44, TMTC1, DPYD, RPS6KA2, PRPH, SYNPO, PTPRS, FER1L6, TAP2, XAF1, EREG, GLRB, RORC, ATP1A1, SLC13A2, RDX, RRAD, MARCKSL1, GSTA1, CMPK2, CXorf65, HOXD9, MAP1B, BST2, CES1, PLCXD1, MX2, LIMCH1, H3C4, MX1, PTGR1, TMEM61, PKD2, PRKAA2, WNT11, CEBPD, RPL36, OAS2, ZNF296, CPM, FOXF1, IL2RG, GLUL, PAMR1, CELSR2, SCD, CITED2, RPS19, GSN, GPT, GAREM1, ALDOB, GNAI1, TSPAN2, GDA, H4C5, UCHL1, RTKN2, MSC, ISG15, SEMA3E, IFIT1, SGMS2, C8orf88, GNE, PBX4, ECHDC3, SLC17A9, IRS2
